Paper: PMC9946956
Gene lists read by software from the paper's tables and supplementary files (Rummagene). Names were converted to human gene symbols, whatever the organism studied; row order is not kept.

Column: 41420_2023_1364_MOESM1_ESM.docx-1-Antibody
Caption: plasticity because it was downregulated by either of the 4 cytokines (Fig. 1A, Fig. **S2A**)  Supplemental
Genes (6): GAPDH, KLF4, MYC, MYH11, SMN1, TAGLN
